Paper: PMC9987084
Gene lists read by software from the paper's tables and supplementary files (Rummagene). Names were converted to human gene symbols, whatever the organism studied; row order is not kept.

Column: cjlc-26-1-52.nxml--Gene
Genes (10): SLFN11, HOXA11, FOXF1, IGFBP3, MLH1, RASSF1, SOX1, PDE3A, CDH13, NNT
